Paper: PMC7033491
Source: Rummagene, which extracts columns of genes from supplementary tables. Genes are given as human symbols even where the study used another organism, and not in the table's order.

Column: Table_2.xlsx-Sheet1-COX
Caption: correlated with worse survival of pancreatic cancer, highlighted with P-value significantly <0.05 (Figure 2A, **Supplementary Table 2**)  FDR correction of cell cycle-related genes in patients with PDAC  Click here for additional data file
Genes (20): CDC6, BUB1B, PLK1, CDK1, CCNA2, CCNB2, CDK2, PTTG1, PKMYT1, PCNA, CDC45, ESPL1, TTK, MAD2L1, BUB1, DBF4, CDC25A, CCNB1, CHEK2, CDC25C
